Gene lists read by software from the paper's tables and supplementary files (Rummagene). Names were converted to human gene symbols, whatever the organism studied; row order is not kept.

Genes (110): ACTB, AKT1, APP, AR, ARRB2, BMI1, BRCA1, CAND1, CCDC8, CDC37, CDC5L, CDK1, CDK2, CLTC, COMMD3-BMI1, COPS5, CREBBP, CTNNB1, CUL1, CUL2, CUL3, CUL4B, CUL5, CUL7, EED, EEF1A1, EGFR, EP300, ESR1, EWSR1, EZH2, FBXO6, FLNA, FN1, FUS, GRB2, H3C1, H3C10, H3C11, H3C12, H3C2, H3C3, H3C4, H3C6, H3C7, H3C8, HDAC1, HDAC2, HDAC5, HNRNPA1, HNRNPK, HNRNPU, HSP90AA1, HSP90AB1, HSPA4, HSPA5, HSPA8, HSPB1, HUWE1, IKBKE, IKBKG, ITGA4, JUN, MAPK1, MCM2, MDM2, MYC, MYH9, NPM1, NTRK1, OBSL1, PAN2, PARP1, PCNA, PRKDC, PRKN, RB1, RELA, RNF2, RPA1, RPA2, RPA3, RPL10, RPS27A, SIRT7, SMAD2, SMAD3, SMURF1, SNW1, SRC, STAU1, SUZ12, TARDBP, TP53, TRAF6, TUBB, U2AF2, UBC, UBE2I, UBL4A, VCAM1, VCP, VHL, XPO1, XRCC6, YWHAB, YWHAE, YWHAG, YWHAQ, YWHAZ
Column: pgpm-13-487.nxml--Genes
Caption: YZQX against AD. When the 110 nodes were sorted in descending order presented in **Table 2**  The Key Parameter Values of 110 Core TargetsNTRK1CUL3APPHSP90AA1EGFRTP53ESR1XPO1MCM2HSP90AB1FN1CDK2UBCCOPS5CUL1CUL7RNF2CAND1MYCSIRT7OBSL1YWHAZNPM1ITGA4GRB2VCPCDC5LEP300VCAM1CCDC8FBXO6HNRNPUBRCA1SNW1HSPA5TRAF6EEDHDAC1HUWE1EWSR1HNRNPA1RPA1HSPA8UBE2IVHLCUL2RPA2YWHAQMDM2PARK2HIST1H3FHIST1H3AHIST1H3DHIST1H3GHIST1H3CHIST1H3IHIST1H3JHIST1H3EHIST1H3BHIST1H3HHDAC5EEF1A1HSPB1CREBBPCUL5RPA3U2AF2IKBKGYWHAGPAN2ARSRCSMURF1YWHAEIKBKECTNNB1SUZ12AKT1FUSARRB2MAPK1HSPA4RELASTAU1CUL4BBMI1SMAD2COMMD3-BMI1PARP1SMAD3YWHABTARDBPRPS27ACLTCMYH9TUBBEZH2JUNFLNARB1CDK1HDAC2UBL4ACDC37ACTBRPL10HNRNPKXRCC6PCNAPRKDC

Paper: PMC7571582
